Paper: PMC12675292
Source: Rummagene, which extracts columns of genes from supplementary tables. Genes are given as human symbols even where the study used another organism, and not in the table's order.

Column: 41586_2025_9350_MOESM3_ESM.xlsx-Table_S5-Unnamed_27
Genes (52): ABCC11, ARHGAP26, ARHGAP42, ARID3A, BCAS3, BMPR1B, C12orf42, CD28, CD86, CMYA5, CYP4F3, DPP6, FLT3, FOXP1, GIGYF2, GJA4, GJB2, HDAC9, IGSF23, KDM6B, LUC7L, MYT1L, OR51B4, PDPN, PGAP6, PHOX2B, PIBF1, PKHD1, PLD4, RASAL3, RASGRP3, RBFOX1, RCBTB1, SAMD4A, SDF4, SH2B3, SLC10A1, SLC15A4, SLC5A12, SLC6A6, SLC8A1, STAG1, STAT4, TANC1, TNS1, TPO, USH2A, WDFY4, WSCD1, ZMIZ1, ZNF148, ZNF578

Column: 41586_2025_9350_MOESM3_ESM.xlsx-Table_S7-Unnamed_3
Genes (1286): ABCA1, ABCA6, ABCA7, ABCA8, ABCB10, ABCB11, ABCB4, ABCC4, ABCC5, ABCC8, ABCG2, ABO, ABTB3, ACACB, ACAN, ACKR2, ACP4, ACSL5, ACSM5, ACTL6B, ACTN4, ACVR1B, ACVR1C, ACVRL1, ADAMTS10, ADAMTS3, ADAMTS6, ADAMTSL2, ADAMTSL3, ADAT3, ADCY9, ADGRE3, ADGRG6, ADH1B, ADRA1A, AEBP1, AFF1, AGAP1, AGMAT, AGPAT5, AGXT2, AHNAK, AKAP6, AKNA, AKR1D1, AKT1, ALDH1A2, ALDH1L1, ALK, ALOX12, AMPD3, ANGPTL4, ANGPTL8, ANK1, ANKFN1, ANKH, ANPEP, ANTKMT, ANTXR1, AP1S1, AP3B2, AP3D1, APBA3, APBB1IP, APBB2, APOA1, APOA5, APOB, APOBEC3A, APOC1, APOC2, APOC3, APOC4, APOE, APOLD1, AQP4, ARAP2, ARHGAP10, ARHGAP24, ARHGAP26, ARHGAP31, ARHGAP42, ARHGEF18, ARHGEF3, ARID3A, ARID5B, ARMS2, ART3, ARVCF, ASB7, ASGR1, ASIC2, ASTN2, ASXL2, ATE1, ATG16L1, ATG5, ATG7, ATP13A1, ATP13A2, ATP2A3, ATP2B1, ATP5F1E, ATP5MC2, ATP8B3, ATXN1, ATXN3, AUH, AUTS2, AVEN, B4GALNT3, B4GALT1, BACC1, BACH2, BAHCC1, BAK1, BANK1, BCAS3, BCKDHB, BCL2, BCL6, BCL6B, BDNF, BET1L, BICC1, BICRA, BIN2, BMAL1, BMP4, BMPR1B, BOK, BPTF, BRAT1, BRCA2, BRF1, BTBD9, BUD13, C12orf42, C1QTNF6, C1orf141, C4BPA, C4BPB, C9, CACNA1C, CACNA1D, CACNG3, CAMTA2, CAPN12, CAPN15, CARD14, CASQ2, CASR, CASZ1, CATSPERQ, CAV1, CBFA2T3, CBL, CCDC170, CCDC3, CCDC61, CCDC78, CCDC88C, CCDC9, CCDC9B, CCM2, CCND1, CCND2, CCND3, CCNG2, CD163, CD163L1, CD19, CD226, CD274, CD300LF, CD300LG, CD36, CD37, CD40, CD58, CD79B, CD80, CD86, CDH11, CDIN1, CDK11B, CDK13, CDK6, CDKAL1, CDKN1B, CDRT4, CDT1, CELSR2, CEMIP, CEP112, CEP120, CEP152, CEP290, CERS3, CETP, CFAP184, CFAP221, CFAP43, CFAP57, CFL2, CHCHD7, CHD7, CHD9, CHDH, CHGA, CHLSN, CHMP1A, CHRD, CHRM2, CHSY1, CIAO3, CIMAP1B, CIMIP2A, CIMIP6, CKAP4, CLASP2, CLCN2, CLCNKB, CLDN11, CLDN14, CLDN18, CLEC16A, CLPTM1, CMIP, CMTM5, CMYA5, CNN2, CNNM1, CNOT2, CNPY2, CNTN5, COG6, COL27A1, COL4A1, COL4A2, COLEC12, COMMD4, COPZ1, CORO1C, CPNE8, CPPED1, CPS1, CPSF1, CPZ, CRADD, CREB3L2, CREB5, CRELD1, CRHR2, CRIM1, CRK, CSF3, CSF3R, CSGALNACT1, CSHL1, CSK, CTBP1, CTU2, CXCL12, CXCR1, CYC1, CYFIP2, CYP19A1, CYP26A1, CYP27C1, CYP2A6, CYP4F11, CYP4F3, CYP7A1, DACH1, DDO, DECR2, DES, DET1, DGKD, DGKG, DGKH, DGKI, DHRS9, DHX38, DIS3L2, DLG5, DMXL1, DNAJB8, DNAJC16, DNAJC4, DNM1, DNM2, DNM3, DNMT1, DOCK6, DOCK7, DOK1, DOT1L, DPEP1, DPF2, DPF3, DPH6, DRC12, DRICH1, DROSHA, DSE, DSTN, DTNBP1, DYNC1I1, E2F1, E2F2, E2F3, EBNA1BP2, EFEMP1, EFHC1, EFHD1, EFL1, EGLN1, EGLN2, EHD3, EHD4, EIF2AK4, EIF4B, ELAVL2, ELF1, ELOVL5, ELP3, EML2, EML6, ENG, ENO3, ENPEP, ENPP1, EPAS1, EPB41L2, EPO, EPS15L1, ERBB4, ERG, ESR1, ESR2, ETV5, ETV6, EXD3, EXOC3L4, EXTL3, F13A1, FABP6, FADS1, FAF1, FAIM2, FAM135B, FAM13C, FAM187B, FAM227B, FAM234A, FAP, FAR2, FAU, FBLN1, FBN1, FBN2, FBRSL1, FBXO21, FBXO46, FBXO7, FBXW11, FBXW7, FCGRT, FCHO2, FCRL3, FERMT2, FEZ2, FGD5, FGF5, FGF7, FGFR2, FGFR4, FIBCD1, FIBIN, FILIP1, FKBP2, FLI1, FLNB, FLT3, FN3K, FN3KRP, FNDC3B, FNDC4, FOXA2, FOXJ2, FOXO1, FOXO3, FOXP1, FPR1, FPR2, FRMD4B, FRS3, FTO, FUBP3, FUT2, FUT3, FUT5, FUT6, FZR1, G6PC2, GAB2, GALNT1, GALNT18, GALNT2, GAREM1, GAS6, GAS7, GATA5, GCDH, GCK, GCKR, GCSAML, GDF15, GDF2, GDF5, GDF7, GH1, GHR, GIGYF2, GIPC1, GIPR, GJA1, GJA4, GJB2, GJB3, GLB1, GLI2, GLIS2, GLIS3, GLP1R, GMIP, GMPR, GMPR2, GNA11, GNA12, GNA15, GNAS, GNB4, GNG11, GNG7, GNGT1, GOLGA2, GOSR2, GOT2, GP1BA, GP2, GPAM, GPATCH8, GPR78, GPT, GRB14, GRIK1, GRIP1, GRK5, GRTP1, GSC2, GSE1, GSTM2, GSTM5, GTF2I, GTF2IRD1, GYPA, GYPE, GYS1, HAGH, HAGHL, HAND2, HAPLN1, HAPLN4, HBA1, HBA2, HBB, HBG2, HBM, HBQ1, HBS1L, HBZ, HCAR1, HCAR3, HCRTR2, HDAC9, HEPHL1, HERPUD1, HGFAC, HHEX, HHIP, HIF3A, HKDC1, HMGA2, HMGCR, HNF1A, HNF1B, HNF4G, HOMEZ, HOPX, HOXA10, HOXA13, HOXA7, HOXA9, HOXB6, HOXD10, HOXD11, HOXD12, HP, HPCAL1, HPN, HPR, HPSE2, HS6ST3, HTRA1, HVCN1, HYKK, IFIH1, IFNLR1, IFT172, IFT43, IFT56, IGF2, IGF2BP2, IGF2R, IGFALS, IGSF23, IHH, IL13, IL17RC, IL23R, IL27RA, IL36B, IL36RN, IL38, IL4I1, IL6, IMMP2L, INS-IGF2, INSR, INTS12, INTS3, IQGAP2, IRAG1, IRF4, IRF5, IRX4, ISG15, ITGA4, ITGB3, ITPK1, ITPR2, ITPR3, ITSN1, IZUMO1, JAK2, JHY, JMJD1C, JPH2, JRK, KALRN, KANK1, KANK2, KAZN, KBTBD2, KCNC2, KCNE4, KCNJ11, KCNJ15, KCNJ16, KCNK13, KCNK17, KCNK3, KCNN2, KCNQ1, KCNQ4, KCTD1, KCTD17, KDM5A, KDM7A, KIAA0232, KIAA1755, KIF11, KIRREL3, KIZ, KLF10, KLF13, KLF2, KLF7, KLHL17, KLHL42, KLK14, KLK2, KLK3, KLRG1, KNG1, KRT81, KRT86, KRTCAP2, KTN1, L3MBTL3, L3MBTL4, LAMA1, LAMA2, LAMA5, LAMP1, LCORL, LDAH, LDLR, LEP, LFNG, LHPP, LIN28B, LIN54, LIPA, LIPC, LIPG, LMCD1, LMF1, LMX1B, LNX1, LOXL1, LOXL3, LPA, LPP, LRP2, LRPPRC, LRRC10B, LRRC25, LSP1, LTBP1, LTBP2, LUC7L, LY75, M1AP, M6PR, MAD1L1, MAF, MAF1, MAFF, MAML2, MAML3, MAMSTR, MAN1C1, MAP2K6, MAP3K20, MAPK4, MARK3, MC4R, MCF2L, MCUB, MED12L, MED24, MEN1, METRN, METTL4, MFAP2, MFN2, MFSD12, MGAT1, MGST1, MIB2, MICU3, MINDY4, MINK1, MIP, MKLN1, MLLT1, MLXIP, MLXIPL, MMP23B, MMP26, MNX1, MON1B, MORF4L1, MPG, MPPED1, MPPED2, MPRIP, MRAS, MRC1, MRC2, MROH2A, MRPL28, MRPL4, MRPL49, MRTFA, MSLN, MTA3, MTAP, MTARC1, MTHFD2L, MTNR1B, MTUS1, MUC1, MXI1, MYB, MYC, MYEOV, MYH11, MYH6, MYH7, MYL7, MYLIP, MYMK, MYNN, MYO3A, MYO3B, MYO9B, MYRFL, MYT1L, N4BP2L1, NARS2, NBL1, NCAM2, NCF1, NCLN, NCOA2, NCOA7, NCOR2, NDFIP1, NDUFAF6, NEB, NECTIN2, NEIL1, NELFB, NELL1, NEURL1, NEUROG3, NFATC1, NFATC2, NFIA, NFIC, NHEJ1, NHLRC4, NIBAN3, NID2, NINJ1, NINJ2, NKAIN2, NKX2-3, NKX6-3, NLRC5, NLRP3, NME4, NMNAT2, NOC2L, NOX4, NPNT, NPR3, NPRL3, NR1H4, NR3C2, NRG4, NRTN, NRXN2, NSD2, NSMCE2, NTM, NTNG1, NTNG2, NUBP2, NUDT22, NUDT3, NUP54, NUP62, NUP93, ODAD3, ONECUT2, OPLAH, OR10Z1, OR1I1, OR2B11, OR51B4, OR51T1, OR51V1, OR52A1, OR52B6, OR52J3, OR52M1, OR52R1, ORM1, OSER1, OSGIN1, OSM, OTX2, P2RX1, P2RX7, P2RY2, P3H2, PACRG, PACS1, PADI4, PAK4, PALLD, PALM, PALM3, PAN2, PANX1, PAPPA2, PARD3, PARP1, PARP11, PARP12, PAX2, PAX4, PAX8, PAX9, PBX4, PCGF3, PCNX2, PCSK6, PCSK9, PDE1A, PDE4D, PDIA5, PDILT, PDLIM5, PDPN, PDZD2, PDZRN3, PEAR1, PERM1, PES1, PGAP6, PGPEP1, PGPEP1L, PGS1, PHACTR1, PHC1, PHF11, PHLDA2, PIBF1, PIGC, PIGQ, PIK3AP1, PIM3, PINX1, PIP5K1B, PITPNC1, PKHD1, PKN1, PLA2G6, PLAAT5, PLAG1, PLCE1, PLCL2, PLD1, PLD4, PLEC, PLEKHG1, PLEKHH2, PLEKHN1, PLGRKT, PLPP4, PLXDC2, PMEPA1, PMFBP1, PML, PNKP, PNLIPRP2, PNPLA3, POLG2, POLR2A, POLR2H, POMP, PPARA, PPARG, PPFIA4, PPP1R14A, PPP1R14B, PPP1R16A, PPP1R37, PPP2R5E, PRC1, PRDM11, PRDM16, PRDM6, PRELP, PRICKLE4, PRKG2, PRLR, PROX1, PRR12, PRR35, PRTFDC1, PSCA, PSD3, PSMA4, PSMF1, PSRC1, PTCH1, PTEN, PTGER1, PTOV1, PTPN14, PTPN2, PTPN3, PTPRG, PTPRH, PTPRN2, PTPRS, PTTG1IP, QPCTL, QSOX2, QTMAN, R3HCC1L, R3HDM2, R3HDML, RAB11FIP3, RAB21, RAB35, RAB37, RABEP2, RAD50, RALGAPA1, RAPGEF4, RASA2, RASAL1, RASAL3, RASGRP1, RASGRP3, RASIP1, RASSF3, RBM38, RBM47, RCBTB1, RCL1, RDH13, RECQL4, RERE, RERG, RERGL, REST, REXO1, RFLNA, RFX6, RGL1, RGL3, RGS12, RGS17, RHOT2, RHPN2, RIC3, RIC8A, RIN2, RMI2, RNASEK, RNF130, RNF167, RNF212B, RNF213, RNF6, RNLS, RPA3, RPN1, RPTOR, RREB1, RSPH6A, RSPO3, RSRC1, RUNX3, RYBP, S1PR4, S1PR5, SBF2, SBNO2, SCAMP4, SCARB1, SCD5, SCGB1A1, SCN10A, SCN5A, SCRT1, SDF4, SDK1, SEMA3C, SEMA5A, SEPTIN5, SERPINH1, SESN2, SETBP1, SFI1, SFMBT1, SFRP4, SFTPB, SFXN1, SGIP1, SGPP2, SGSH, SH2B3, SH3PXD2A, SH3TC2, SHARPIN, SHC4, SHLD2, SHROOM3, SIAH2, SIGLEC11, SIK3, SINHCAF, SIRT3, SIVA1, SKI, SLC10A1, SLC12A3, SLC12A7, SLC12A8, SLC13A5, SLC14A1, SLC15A4, SLC16A11, SLC16A13, SLC22A12, SLC22A16, SLC22A2, SLC24A2, SLC25A11, SLC25A21, SLC27A3, SLC2A1, SLC2A9, SLC30A10, SLC30A8, SLC33A2, SLC34A1, SLC35D2, SLC35F1, SLC38A9, SLC39A10, SLC39A12, SLC39A4, SLC43A2, SLC44A2, SLC45A3, SLC45A4, SLC47A1, SLC5A12, SLC6A12, SLC6A13, SLC6A16, SLC6A6, SLC7A14, SLC8A1, SLCO1B1, SLCO1B3, SLCO3A1, SLF2, SLFN12L, SLFN14, SLIT3, SLX4IP, SMAD7, SMARCA4, SMG6, SMG9, SMIM12, SMIM47, SMOX, SMPD3, SNTG2, SNX10, SNX9, SOCS2, SORCS2, SOX9, SPAG7, SPATC1, SPC24, SPC25, SPDYE18, SPEG, SPINT2, SPRED2, SPRYD4, SPSB3, SPTA1, SPTBN1, SPTY2D1, SRP14, SRSF5, SSX2IP, ST3GAL4, ST6GAL1, STAP2, STARD10, STAT3, STAT4, STEAP1B, STIM1, STK24, STN1, STPG3, STX8, STXBP6, SUB1, SUGCT, SUGP1, SULF2, SUMF1, SUPT3H, SWAP70, SYCE1L, SYCE2, SYMPK, SYN2, SYNE2, SYNGR1, SYT1, SYVN1, TAB1, TADA2B, TANC1, TBC1D14, TBX2, TC2N, TCF21, TCF7L2, TCTN1, TECR, TEKT5, TEKTIP1, TENT5A, TENT5C, TET1, TET3, TEX36, TF, TFAP2B, TFCP2L1, TFDP2, TFR2, TG, TGFB2, TGFB3, TGM1, TH, THADA, THBS2, THPO, THRB, THSD7A, TIMD4, TIMMDC1, TINAG, TINF2, TJP3, TLE1, TLE5, TM4SF4, TM6SF2, TM7SF2, TMC3, TMC6, TMC8, TMEM131L, TMEM17, TMEM236, TMEM44, TMEM72, TMPRSS6, TNFRSF10C, TNFRSF13B, TNFRSF18, TNFRSF4, TNIP1, TNK2, TNKS, TNNI3K, TNNT3, TNRC6A, TNRC6B, TNS1, TOMM40, TP63, TPCN2, TPM1, TPO, TPPP, TRA2B, TRAPPC9, TREML2, TRIM22, TRIM46, TRIM58, TRIM6, TRMO, TRMT9B, TRPM3, TRPM8, TRPS1, TSEN15, TSHR, TSHZ2, TSLP, TSPAN9, TTC28, TTC33, TUBB1, TUBB4B, TXNL4B, TYMP, UBASH3A, UBE2E2, UBE2L3, UBE2O, UBE2QL1, UGT1A1, UGT1A4, UGT1A6, UGT1A8, UGT2B15, UGT3A2, ULK4, UMAD1, UNC5C, UNC79, UNCX, UNK, USP20, USP24, USP30, VAV3, VEGFB, VGF, VGLL4, VMP1, VOPP1, VPS13C, VPS28, VPS51, VTI1A, WDFY4, WDPCP, WDR72, WDR90, WDR97, WFS1, WIZ, WNT2B, WNT4, WNT7B, WRNIP1, WSCD1, WWTR1, XPO7, YKT6, ZBTB16, ZBTB20, ZBTB38, ZBTB42, ZBTB49, ZC3H12C, ZC3H4, ZCCHC24, ZEB2, ZFAND3, ZFAT, ZFHX3, ZFPM1, ZG16B, ZMAT3, ZMIZ1, ZNF143, ZNF148, ZNF16, ZNF257, ZNF320, ZNF346, ZNF365, ZNF385B, ZNF385D, ZNF438, ZNF468, ZNF483, ZNF521, ZNF578, ZNF638, ZNF787, ZNF816, ZNF827, ZNHIT2, ZPR1, ZSWIM6

Column: 41586_2025_9350_MOESM3_ESM.xlsx-Table_S8-Unnamed_3
Genes (496): A4GALT, ABCC10, ABO, ACACB, ACAP1, ACSL5, ACSM1, ACSM5, ACVR1C, ACVR2B, ADCY9, ADGRG6, ADRB1, ADSS1, AEBP1, AGMAT, AGRN, AHCYL1, AKAP6, AKT1, ALDH2, AMZ1, ANGEL1, ANK1, ANKDD1B, ANTKMT, APOB, APOBEC3A, APOBEC3B, APOC1, APOC2, APOC4, APOE, ARAP1, ARHGAP24, ARHGAP42, ARMS2, ARNT, ARSG, ART3, AS3MT, ASH1L, ATP2B1, ATP2B4, B3GALT6, B3GNT2, BAIAP2, BAK1, BET1L, BGLAP, BICC1, BLK, BORCS7, BPTF, BRF1, BRMS1L, BTBD6, BYSL, C17orf58, C19orf44, C1QTNF6, C5orf22, CABLES1, CAMK1D, CAMK2B, CAND2, CAPN15, CAPZB, CARD14, CASP9, CATSPERQ, CAV1, CBX6, CCDC116, CCDC170, CCDC3, CCDC32, CCDC78, CCDC92, CCDC9B, CCND2, CCT3, CD33, CD40, CDC42, CDCA2, CDKN2C, CELSR2, CEP120, CEP170B, CERT1, CFAP184, CFAP43, CFL2, CHD9, CHDH, CIAO3, CIB4, CIMAP1B, CITED2, CLDN14, CLDN18, CPN1, CPPED1, CRABP1, CREB5, CRIP3, CSF1, CSK, CSNK1G3, CTBP1, CTLA4, CTRL, CTSK, CTSS, CWF19L1, CXCR1, CYB5R3, CYP1A1, CYP4F2, DAP3, DCAF4, DCBLD1, DECR2, DET1, DGKH, DHODH, DHX58, DNAJA4, DNAJC16, DOCK6, DOCK7, DOK7, DPEP3, DPF3, DUSP22, DZIP1L, EBPL, EFEMP1, EFHD1, ENPEP, ERLIN1, ESR2, ETV5, EXOG, F12, FABP6, FADS1, FADS2, FADS3, FAM167A, FAM177A1, FAP, FBXW7, FCGRT, FCHO2, FCRL3, FDPS, FEN1, FES, FGF5, FNDC4, FOXA2, FOXN4, FOXP4, FRS2, GALK2, GAS7, GBA1, GCK, GCKR, GDF7, GFOD2, GIGYF2, GIPC1, GLMP, GLP1R, GNA12, GNPDA1, GOPC, GPAM, GPATCH4, GPC5, GPN1, GPT, GRHL3, GSTM1, HAGHL, HBG1, HBZ, HCN3, HGFAC, HHEX, HJURP, HMG20A, HMGA1, HMGA2, HMGCR, HNF4G, HOMEZ, HP, HPR, HSD17B1, HSD17B11, HSD17B13, HTRA1, IFNLR1, IGF2BP2, IGSF23, IL13, IL17RB, IL17REL, IL20RA, IL22RA1, IL23R, ILF3, INSR, IRF5, IRF8, IRX4, ISG15, ITPK1, ITPRID2, JAZF1, JMJD1C, JPH2, JRK, KCNJ1, KCNJ11, KCNJ13, KCNK3, KCTD9, KIFAP3, KIFC2, KISS1R, KL, KLHDC7B, KLHL17, KLHL42, KLK2, KNG1, KPNA2, KRTCAP3, LCAT, LIPG, LPL, LRRC14, LRRC74A, LSP1, LY6K, LY75, MARCHF7, MED20, METRN, METTL18, MLXIPL, MON1B, MRPL35, MSMB, MSTO1, MTRF1, MTX1, MUC1, MXD3, MYH7, MYMK, MYNN, MYRF, NBL1, NCAPH2, NCOA4, NCR3LG1, NDFIP1, NEDD8, NEURL1, NEURL2, NKX2-5, NKX2-6, NKX3-1, NR1D2, NR3C2, NRBF2, NRBP1, NRG1, NRXN2, NT5C2, NUFIP2, NUP54, OBP2B, PADI4, PAFAH1B2, PALM, PAQR6, PAX8, PCSK9, PDE1A, PDILT, PDPN, PEAK1, PIEZO1, PIGC, PIM3, PKD1L3, PKD2, PLD4, PLEKHM2, PLTP, POC1B, POLD2, POLDIP2, POLR1A, POU5F1B, PPFIA4, PPM1G, PPP1R16A, PPP1R1C, PPP2R3C, PRC1, PRDM6, PRELID1, PRICKLE4, PRKAA1, PRKAR1A, PRKG2, PRMT6, PRORP, PRRX1, PRSS21, PSCA, PSD4, PSMA6, PSMB10, PSMC3IP, PSRC1, PTCD3, PTGER1, PTHLH, PVR, PYGO2, QPRT, RAB24, RALGAPA1, RASGRP3, RCCD1, REEP1, REEP3, RGL3, RGS12, RGS14, RHCE, RIC8A, RMDN3, RMND1, RNASEK, ROS1, RPH3A, RPUSD1, S1PR5, SAMM50, SARM1, SBF1, SCARB1, SCN5A, SCO2, SDCBP, SDF4, SEBOX, SEC61A2, SENP2, SERHL2, SESN3, SFMBT1, SFR1, SGSH, SH2B3, SIAH2, SIVA1, SIX5, SKIC8, SLC12A4, SLC12A5, SLC15A4, SLC16A11, SLC20A2, SLC22A11, SLC22A7, SLC2A9, SLC34A1, SLC35D1, SLC35E2B, SLC36A4, SLC39A9, SLC44A2, SLC45A3, SLC66A1, SLC67A1, SLC6A6, SLC8A1, SLCO1B3, SLCO1C1, SLK, SMARCA4, SMG5, SMIM19, SMIM47, SNAP29, SNORC, SNX17, SORT1, SPC24, SPPL3, SPRED2, SRP54, STARD10, STAT3, STAT5A, STIMATE, STN1, STOML1, SYCE1L, SYN2, TADA2B, TANC1, TBL2, TBX2, TCEA3, TFAM, TH, THBS1, THBS3, THEM6, THOC7, THUMPD1, TIGAR, TIMD4, TINF2, TKT, TM4SF1, TM4SF4, TMEM258, TMEM79, TMEM97, TMPRSS6, TNFRSF10B, TNFRSF10C, TNFRSF18, TNFRSF4, TNNT3, TNP1, TOMM6, TP63, TPO, TRIM46, TRIM5, TSEN15, TSHR, TSLIG3A, TSPAN3, TTC33, TWIST1, TXNL4B, TYMP, UBE2L3, UGT1A1, UGT1A3, USP1, USP30, VASH1, VAV3, VEGFA, VMA12, VPS33B, VTN, WDR90, WFS1, WIPI1, XPA, YDJC, ZBTB17, ZBTB4, ZBTB42, ZDHHC6, ZFPM1, ZFTRAF1, ZG16B, ZNF100, ZNF148, ZNF257, ZNF318, ZNF429, ZNF436, ZNF468, ZNF664, ZNF703, ZNF708, ZNF85
